Gene lists read by software from the paper's tables and supplementary files (Rummagene). Names were converted to human gene symbols, whatever the organism studied; row order is not kept.

Genes (7): C9, C2, C7, C3, C4A, C6, C5
Column: ijerph-16-04512.nxml--Code
Caption: As shown in **Table 3**  The entries related to knowledge and reported skills of earthquake disastersC1C2C3Knowledge of earthquake occurrence: (C1 + C2 + C3)/3C4C5C6Knowledge of house safety: (C4 + C5 + C6)/3C7C8C9Skills of self-rescue and mutual rescue: (C7 + C8 + C9)/3Comprehensive knowledge and skills: (C1 + C2 + C3 + C4 + C5 + C6 + C7 + C8 + C9)/9

Paper: PMC6887960
